Paper: PMC7131892 (part 12 of 222)
Gene lists read by software from the paper's tables and supplementary files (Rummagene). Names were converted to human gene symbols, whatever the organism studied; row order is not kept.

Column: NIHMS1554664-supplement-Sup_DataSet_5.xlsx-GO_ASD-Unnamed_161
Caption: top of the list by performing an incremental enrichment analysis (Methods, see Supplementary Data 4–**5**)  Supplementary Data 5 Gene ontologies of brain disorder risk genes based on cMAGMA
Genes (24): BBS2, BRAF, CDKN2B, CLDN12, CLK3, CLP1, COX6B1, DLG4, DUSP3, EPCAM, FGF1, GDA, INPP5K, MARCHF5, MOB4, NPAT, NUSAP1, P4HB, PDE5A, PRNP, PTPRD, RAD23A, USP43, VAPB

Column: NIHMS1554664-supplement-Sup_DataSet_5.xlsx-GO_ASD-Unnamed_162
Caption: top of the list by performing an incremental enrichment analysis (Methods, see Supplementary Data 4–**5**)  Supplementary Data 5 Gene ontologies of brain disorder risk genes based on cMAGMA
Genes (24): AQP4, ATM, ATP6V0C, CDKN2A, CEACAM8, ETV6, FES, KCNB1, KIF23, KIT, MTOR, NES, NKX3-2, NR3C1, OTUD6B, PCMT1, PIWIL1, RBM4, SET, SLC5A7, SOCS4, SYT11, TRAP1, UBASH3B

Column: NIHMS1554664-supplement-Sup_DataSet_5.xlsx-GO_ASD-Unnamed_163
Caption: top of the list by performing an incremental enrichment analysis (Methods, see Supplementary Data 4–**5**)  Supplementary Data 5 Gene ontologies of brain disorder risk genes based on cMAGMA
Genes (24): ACTR3B, COX7C, CSF1R, CSNK1A1, DAG1, DDX23, ITGB1, LGR5, LRRC4C, MYO1E, NCF1, OPA1, PPP1CC, PPP4R1, SLIRP, SOX4, SOX9, STRN, SYT4, TNN, TUBGCP4, USP25, YOD1, ZPR1

Column: NIHMS1554664-supplement-Sup_DataSet_5.xlsx-GO_ASD-Unnamed_164
Caption: top of the list by performing an incremental enrichment analysis (Methods, see Supplementary Data 4–**5**)  Supplementary Data 5 Gene ontologies of brain disorder risk genes based on cMAGMA
Genes (24): ALDH6A1, CPT1B, EPHB2, EPHB3, FOLR1, HEG1, LATS2, NRN1, PANK2, PPIA, PTPRJ, PTPRN2, RSRC1, SLC1A4, SMC4, SWAP70, SYCP3, TGFBI, TMEM259, TTLL7, UQCR11, USP16, WASF2, ZFAND2B

Column: NIHMS1554664-supplement-Sup_DataSet_5.xlsx-GO_ASD-Unnamed_165
Caption: top of the list by performing an incremental enrichment analysis (Methods, see Supplementary Data 4–**5**)  Supplementary Data 5 Gene ontologies of brain disorder risk genes based on cMAGMA
Genes (24): ACTR8, AMBRA1, CAV3, CD34, DMTN, EIF4E, ESRRB, F11R, IGF2R, LATS2, LCK, LRPPRC, MKKS, NDUFA5, PIP4P2, PSMD4, PSRC1, QTRT1, SART1, SCGB2A1, SOS1, TARBP2, TMPO, YWHAQ

Column: NIHMS1554664-supplement-Sup_DataSet_5.xlsx-GO_ASD-Unnamed_166
Caption: top of the list by performing an incremental enrichment analysis (Methods, see Supplementary Data 4–**5**)  Supplementary Data 5 Gene ontologies of brain disorder risk genes based on cMAGMA
Genes (24): ADAM17, CALM3, CSTF3, DHH, DPP4, ECT2, EPHA10, EXOSC8, MRPS12, PDCD4, PPM1J, PRKN, PSMB4, SELP, SEPTIN7, SOX6, SOX9, SPIRE1, SPX, SV2A, SYNJ2BP, TBC1D20, TRAK2, TRIM54

Column: NIHMS1554664-supplement-Sup_DataSet_5.xlsx-GO_ASD-Unnamed_167
Caption: top of the list by performing an incremental enrichment analysis (Methods, see Supplementary Data 4–**5**)  Supplementary Data 5 Gene ontologies of brain disorder risk genes based on cMAGMA
Genes (24): ADGRE1, BRCA2, C5AR2, CACUL1, CSTF2T, ECSIT, ETF1, GIPC1, GJD2, GNAI2, GRIN3B, ITGB2, KIF11, MCM8, MYF6, PARVA, PPP1R1C, PSMC2, PXYLP1, ROCK2, ROR1, SDCBP2, USP7, VDAC1

Column: NIHMS1554664-supplement-Sup_DataSet_5.xlsx-GO_ASD-Unnamed_168
Caption: top of the list by performing an incremental enrichment analysis (Methods, see Supplementary Data 4–**5**)  Supplementary Data 5 Gene ontologies of brain disorder risk genes based on cMAGMA
Genes (23): APAF1, ARL3, BBS4, BCR, CLEC14A, EPHA4, FHOD3, FIS1, GEMIN4, HSPA2, MBIP, MYF5, NRAP, PPEF2, PSMF1, RANBP2, ROPN1B, RPL8, SUMO2, TOMM40, UBAC2, VAPB, ZYX

Column: NIHMS1554664-supplement-Sup_DataSet_5.xlsx-GO_ASD-Unnamed_169
Caption: top of the list by performing an incremental enrichment analysis (Methods, see Supplementary Data 4–**5**)  Supplementary Data 5 Gene ontologies of brain disorder risk genes based on cMAGMA
Genes (24): ABHD2, ADAMTS1, BMP2, CACYBP, CNOT2, CTNND1, FGF3, HHEX, JOSD2, KIF20B, LRRFIP1, LRRK2, MRPL34, NEK4, PDGFRA, POLR2A, PPP2R2B, RPL26, SPTBN4, TARDBP, TOMM6, TSPAN8, UBQLN1, UMODL1

Column: NIHMS1554664-supplement-Sup_DataSet_5.xlsx-GO_ASD-Unnamed_170
Caption: top of the list by performing an incremental enrichment analysis (Methods, see Supplementary Data 4–**5**)  Supplementary Data 5 Gene ontologies of brain disorder risk genes based on cMAGMA
Genes (24): AHNAK, ANXA1, APC, BMP5, CD19, CENPE, CNOT8, DDX41, DPEP3, DUSP2, EPHB4, FHIT, HNRNPU, IL1A, MAX, NDUFA10, NPHS1, OR7C1, PARK7, PHB2, RPL29, RPS29, SENP3, TENT4B

Column: NIHMS1554664-supplement-Sup_DataSet_5.xlsx-GO_ASD-Unnamed_171
Caption: top of the list by performing an incremental enrichment analysis (Methods, see Supplementary Data 4–**5**)  Supplementary Data 5 Gene ontologies of brain disorder risk genes based on cMAGMA
Genes (23): ACTR3, ARMC7, AVIL, CD28, CD36, GABARAPL1, GAL3ST1, HDAC1, IGF2R, ITGA1, LSM11, MDFI, PEX19, PLXDC1, PTPDC1, RPL21, SF3A3, SPACA3, SVIP, THY1, UBA2, UBA52, UBXN1

Column: NIHMS1554664-supplement-Sup_DataSet_5.xlsx-GO_ASD-Unnamed_172
Caption: top of the list by performing an incremental enrichment analysis (Methods, see Supplementary Data 4–**5**)  Supplementary Data 5 Gene ontologies of brain disorder risk genes based on cMAGMA
Genes (24): ARHGEF2, ATP5IF1, BACH1, CADM3, CALR, CCDC136, CENPA, CNST, CSN2, EYA3, IL1B, KIF21A, LYN, MYOG, PGAM5, SNRNP35, SRC, STYX, TAF4B, TFEB, UBASH3B, USP24, VILL, ZBTB1

Column: NIHMS1554664-supplement-Sup_DataSet_5.xlsx-GO_ASD-Unnamed_173
Caption: top of the list by performing an incremental enrichment analysis (Methods, see Supplementary Data 4–**5**)  Supplementary Data 5 Gene ontologies of brain disorder risk genes based on cMAGMA
Genes (21): ARRB2, BORA, BYSL, CDC25C, CDH5, COX4I2, GAS2L3, HERC2, HIP1, MDFIC, MYSM1, NTRK1, PKDCC, RNPC3, RPE65, RPL5, SMURF1, SPTBN1, UCHL1, VANGL2, VASP

Column: NIHMS1554664-supplement-Sup_DataSet_5.xlsx-GO_ASD-Unnamed_174
Caption: top of the list by performing an incremental enrichment analysis (Methods, see Supplementary Data 4–**5**)  Supplementary Data 5 Gene ontologies of brain disorder risk genes based on cMAGMA
Genes (23): BCL2L2-PABPN1, CEP43, CHMP3, CNOT11, COX4I1, DEPTOR, DUSP23, ELL3, F2, MMP24, MPL, NT5C3A, OS9, PDLIM5, PTK7, RAC1, RFTN2, RITA1, SRSF10, UBE2J1, USP1, YWHAH, ZMYND15

Column: NIHMS1554664-supplement-Sup_DataSet_5.xlsx-GO_ASD-Unnamed_175
Caption: top of the list by performing an incremental enrichment analysis (Methods, see Supplementary Data 4–**5**)  Supplementary Data 5 Gene ontologies of brain disorder risk genes based on cMAGMA
Genes (22): ADORA2A, BCL2L2, BIN1, BIRC6, BRCA2, BTG2, CNN3, CSNK1E, ECD, FCRL6, GNAQ, KTN1, MAIP1, MRPS25, NLRP3, PRPF40A, RAB11FIP5, S100A11, SRF, SYNJ1, TPGS1, WEE2

Column: NIHMS1554664-supplement-Sup_DataSet_5.xlsx-GO_ASD-Unnamed_176
Caption: top of the list by performing an incremental enrichment analysis (Methods, see Supplementary Data 4–**5**)  Supplementary Data 5 Gene ontologies of brain disorder risk genes based on cMAGMA
Genes (22): ATF4, ATXN7, BBS4, DMRTC2, EFNA4, EIF4A2, FOXJ1, FZD5, GPX1, NDUFA2, PARD3B, PCBP2, PRMT2, PTBP2, SERPINE2, SLC2A4, SSR2, SSU72, TMOD1, TRIR, TSPAN8, VEGFA

Column: NIHMS1554664-supplement-Sup_DataSet_5.xlsx-GO_ASD-Unnamed_177
Caption: top of the list by performing an incremental enrichment analysis (Methods, see Supplementary Data 4–**5**)  Supplementary Data 5 Gene ontologies of brain disorder risk genes based on cMAGMA
Genes (22): ADORA1, CAB39, CCR4, CDK5RAP2, CEBPA, CKMT2, CLDN1, DDX42, DNMT3L, DUSP2, EPS15L1, FOXP2, GAMT, KATNB1, LYN, MAN2A1, PDE1B, PHF13, PLPP3, PSMD6, SLC8A2, ZNF385A

Column: NIHMS1554664-supplement-Sup_DataSet_5.xlsx-GO_ASD-Unnamed_178
Caption: top of the list by performing an incremental enrichment analysis (Methods, see Supplementary Data 4–**5**)  Supplementary Data 5 Gene ontologies of brain disorder risk genes based on cMAGMA
Genes (22): AKT1, ALPL, ARG1, ARHGEF2, CERT1, CTSV, CUX1, DRC4, ECSCR, EFNA5, EXOSC9, GAD1, LGALS3, MACF1, NCK1, NECTIN2, PRKCI, RPL26, SLC2A2, TBC1D4, UBL5, ZC3H12A

Column: NIHMS1554664-supplement-Sup_DataSet_5.xlsx-GO_ASD-Unnamed_179
Caption: top of the list by performing an incremental enrichment analysis (Methods, see Supplementary Data 4–**5**)  Supplementary Data 5 Gene ontologies of brain disorder risk genes based on cMAGMA
Genes (21): ARPC5L, BPNT1, COX18, DENND1A, DNAAF4, DOCK7, GFI1, GP1BA, HAND1, KIF2B, LIME1, MAEL, MAS1, MYOD1, PAICS, PFKFB2, RAC1, RHO, SENP2, TIMM10B, ZFYVE28

Column: NIHMS1554664-supplement-Sup_DataSet_5.xlsx-GO_ASD-Unnamed_180
Caption: top of the list by performing an incremental enrichment analysis (Methods, see Supplementary Data 4–**5**)  Supplementary Data 5 Gene ontologies of brain disorder risk genes based on cMAGMA
Genes (20): ACP6, ACSBG2, AGO2, BAP1, BCAS3, CCL21, HORMAD1, IL10, KDR, LRRC3, MAD2L2, P4HB, PCDH12, PRKCD, PTCD3, RNPS1, RPL9, SOX15, SPDYA, TGFB3

Column: NIHMS1554664-supplement-Sup_DataSet_5.xlsx-GO_ASD-Unnamed_181
Caption: top of the list by performing an incremental enrichment analysis (Methods, see Supplementary Data 4–**5**)  Supplementary Data 5 Gene ontologies of brain disorder risk genes based on cMAGMA
Genes (20): ADAR, BIN1, CDC20, CDC25A, CDC42EP1, CDX1, CLDN19, CRIPT, DEFB118, FASTKD3, FXR2, IMMT, LAMP1, NUMA1, NUP210L, PPIL3, RTP3, SENP2, SGPP2, TBCD

Column: NIHMS1554664-supplement-Sup_DataSet_5.xlsx-GO_ASD-Unnamed_182
Caption: top of the list by performing an incremental enrichment analysis (Methods, see Supplementary Data 4–**5**)  Supplementary Data 5 Gene ontologies of brain disorder risk genes based on cMAGMA
Genes (19): ALPP, BCL2L2, CCN3, CDC25A, CNNM1, CNOT1, GJB7, LRP5, MRPL35, MYO1B, NPHP1, NPHP3, RARA, RDX, RNF123, RPS14, RTN4RL1, STMN1, TPGS1

Column: NIHMS1554664-supplement-Sup_DataSet_5.xlsx-GO_ASD-Unnamed_183
Caption: top of the list by performing an incremental enrichment analysis (Methods, see Supplementary Data 4–**5**)  Supplementary Data 5 Gene ontologies of brain disorder risk genes based on cMAGMA
Genes (20): ALPG, CAMK2N1, CDK5, COQ3, CPN1, FABP7, IL33, MYO1F, NECTIN2, NEK2, NT5C, OTUD4, RANBP3L, RTN4RL2, SNRPA1, SNX6, SPAG16, SPTBN5, STH, WNT5A

Column: NIHMS1554664-supplement-Sup_DataSet_5.xlsx-GO_ASD-Unnamed_184
Caption: top of the list by performing an incremental enrichment analysis (Methods, see Supplementary Data 4–**5**)  Supplementary Data 5 Gene ontologies of brain disorder risk genes based on cMAGMA
Genes (19): ACTR2, ALPI, BCAM, ERAL1, HES1, LRRTM1, NSL1, PEX14, RHBDD1, RPL23, SNX9, SPATA6, STEAP1, SYT5, TERT, TLR2, TNN, USP49, YWHAZ

Column: NIHMS1554664-supplement-Sup_DataSet_5.xlsx-GO_ASD-Unnamed_185
Caption: top of the list by performing an incremental enrichment analysis (Methods, see Supplementary Data 4–**5**)  Supplementary Data 5 Gene ontologies of brain disorder risk genes based on cMAGMA
Genes (19): AFDN, ATP1A1, CCT6B, CENPF, DAP3, FOXK1, GFRAL, HYAL1, ITPA, KIF11, KIF2C, LRRC32, MICALL2, ORC5, PAQR3, RAPSN, TAF4, TCP1, TMF1

Column: NIHMS1554664-supplement-Sup_DataSet_5.xlsx-GO_ASD-Unnamed_186
Caption: top of the list by performing an incremental enrichment analysis (Methods, see Supplementary Data 4–**5**)  Supplementary Data 5 Gene ontologies of brain disorder risk genes based on cMAGMA
Genes (19): AQP7, COL5A1, DACT1, DTX3L, FIGNL1, HNRNPR, IFT57, KDM1B, MOAP1, MYPN, NPAS1, PDCD1, PPM1L, PRUNE1, PTK2B, SCO1, SDCBP, SLIT2, STAG1

Column: NIHMS1554664-supplement-Sup_DataSet_5.xlsx-GO_ASD-Unnamed_187
Caption: top of the list by performing an incremental enrichment analysis (Methods, see Supplementary Data 4–**5**)  Supplementary Data 5 Gene ontologies of brain disorder risk genes based on cMAGMA
Genes (19): ABI2, AGO3, AMN, ATP1A4, CAMK2N2, COX16, E2F7, FOXP1, GJB2, HIP1R, KIF14, PAK4, PTPN13, RDH10, ROPN1L, S100A8, SELL, THBS1, VCP

Column: NIHMS1554664-supplement-Sup_DataSet_5.xlsx-GO_ASD-Unnamed_188
Caption: top of the list by performing an incremental enrichment analysis (Methods, see Supplementary Data 4–**5**)  Supplementary Data 5 Gene ontologies of brain disorder risk genes based on cMAGMA
Genes (19): AOC3, ARL8A, BRD7, CCND2, IAPP, JCAD, KGD4, LAMA5, MAPKBP1, MTMR14, OTUD1, PCID2, POMZP3, PRKCD, RAB8B, SERPINA5, SF3B6, TESMIN, TMOD3

Column: NIHMS1554664-supplement-Sup_DataSet_5.xlsx-GO_ASD-Unnamed_189
Caption: top of the list by performing an incremental enrichment analysis (Methods, see Supplementary Data 4–**5**)  Supplementary Data 5 Gene ontologies of brain disorder risk genes based on cMAGMA
Genes (19): ABCG5, ABRAXAS2, ACVR1, ARHGEF16, CDC25A, EML4, GPR65, ITGB1BP1, JAM3, MAPK8IP1, METTL16, PLET1, RNF17, RPL27A, RSAD2, STRA8, STXBP4, TOP2A, UVSSA

Column: NIHMS1554664-supplement-Sup_DataSet_5.xlsx-GO_ASD-Unnamed_190
Caption: top of the list by performing an incremental enrichment analysis (Methods, see Supplementary Data 4–**5**)  Supplementary Data 5 Gene ontologies of brain disorder risk genes based on cMAGMA
Genes (19): BARD1, BIRC6, CACNG2, CCNA1, CCR2, CUL5, DUSP7, EPS8L1, FRS2, MYH15, POR, PRDM14, PSMC3, RARA, SENP5, SPRY1, TIMM17A, TPM1, TRPV1

Column: NIHMS1554664-supplement-Sup_DataSet_5.xlsx-GO_ASD-Unnamed_191
Caption: top of the list by performing an incremental enrichment analysis (Methods, see Supplementary Data 4–**5**)  Supplementary Data 5 Gene ontologies of brain disorder risk genes based on cMAGMA
Genes (19): ADA, BBS4, BMAL1, CELF1, CLMP, CNTRL, COPS2, DLX2, DUSP7, HPCA, ITGAV, LILRB2, PPM1M, RAF1, SNCA, STX3, TAF10, TIMM10, ZFP36

Column: NIHMS1554664-supplement-Sup_DataSet_5.xlsx-GO_ASD-Unnamed_192
Caption: top of the list by performing an incremental enrichment analysis (Methods, see Supplementary Data 4–**5**)  Supplementary Data 5 Gene ontologies of brain disorder risk genes based on cMAGMA
Genes (19): CIT, EPAS1, GFAP, ILK, ITGB1, MAD2L1, MAP3K5, MPST, MYO10, P2RX4, PPARG, PRKG2, SSH2, TEX15, UBLCP1, USP54, VPS4B, WEE1, YWHAB

Column: NIHMS1554664-supplement-Sup_DataSet_5.xlsx-GO_ASD-Unnamed_193
Caption: top of the list by performing an incremental enrichment analysis (Methods, see Supplementary Data 4–**5**)  Supplementary Data 5 Gene ontologies of brain disorder risk genes based on cMAGMA
Genes (19): ATP5MC2, CA3, CASP3, CATSPERB, CD3E, CLTC, DNAJB1, HADH, MCM7, PDE1B, PGF, PLEKHA7, PRRX1, RAB8A, RAN, SMAD3, SYBU, TIAL1, TST

Column: NIHMS1554664-supplement-Sup_DataSet_5.xlsx-GO_ASD-Unnamed_194
Caption: top of the list by performing an incremental enrichment analysis (Methods, see Supplementary Data 4–**5**)  Supplementary Data 5 Gene ontologies of brain disorder risk genes based on cMAGMA
Genes (19): APOBEC3A, BCAS3, BOLL, CC2D1A, CDT1, COQ10A, EGF, EVPL, FCGR3A, GAS2, H3-3B, LRP1, MBD6, MFN2, NEK9, PDP1, PIWIL4, PRDX3, RPL13

Column: NIHMS1554664-supplement-Sup_DataSet_5.xlsx-GO_ASD-Unnamed_195
Caption: top of the list by performing an incremental enrichment analysis (Methods, see Supplementary Data 4–**5**)  Supplementary Data 5 Gene ontologies of brain disorder risk genes based on cMAGMA
Genes (19): ABCB10, APOBEC3F, ARFIP2, ARHGDIA, CACNB3, CDK2AP2, CTNNB1, DDX4, FBP1, FLOT2, KCNJ2, KLRK1, OTUB1, PPP3CA, PUM1, RPS3, SLC35D1, SPRED1, TGFB3

Column: NIHMS1554664-supplement-Sup_DataSet_5.xlsx-GO_ASD-Unnamed_196
Caption: top of the list by performing an incremental enrichment analysis (Methods, see Supplementary Data 4–**5**)  Supplementary Data 5 Gene ontologies of brain disorder risk genes based on cMAGMA
Genes (19): CATSPER3, CEP131, COPS6, DUT, EML3, ESRRB, INHA, INPPL1, ITGA1, KLHL12, LRTM2, MRPL44, NPFF, PHC2, RAN, RFWD3, SRP68, SYT4, VAMP5

Column: NIHMS1554664-supplement-Sup_DataSet_5.xlsx-GO_ASD-Unnamed_197
Caption: top of the list by performing an incremental enrichment analysis (Methods, see Supplementary Data 4–**5**)  Supplementary Data 5 Gene ontologies of brain disorder risk genes based on cMAGMA
Genes (19): AGO4, ALOX5AP, ANGPTL3, BAG5, CDYL, CLIC4, COX5B, E2F6, ECE1, FEZ1, HELLS, IGLL5, MBD4, PIP4P1, RAB26, SLC12A5, SMAD4, TMBIM6, USP39

Column: NIHMS1554664-supplement-Sup_DataSet_5.xlsx-GO_ASD-Unnamed_198
Caption: top of the list by performing an incremental enrichment analysis (Methods, see Supplementary Data 4–**5**)  Supplementary Data 5 Gene ontologies of brain disorder risk genes based on cMAGMA
Genes (19): ALDOA, BMAL1, CABYR, CLEC12B, COX11, CRADD, DUSP18, HOOK1, LIMS1, MRPS9, NUP43, REM2, RPL36, RPSA, SLC14A2, STAU1, SYF2, TNIP2, TRPM2

Column: NIHMS1554664-supplement-Sup_DataSet_5.xlsx-GO_ASD-Unnamed_199
Caption: top of the list by performing an incremental enrichment analysis (Methods, see Supplementary Data 4–**5**)  Supplementary Data 5 Gene ontologies of brain disorder risk genes based on cMAGMA
Genes (18): ARHGEF19, ASZ1, ATG4B, CCT5, CDK1, CLOCK, CPNE5, HDHD2, ILK, INO80E, IRAK2, LSM7, MASTL, MPRIP, NDUFB5, NEK2, PDCD6IP, PML

Column: NIHMS1554664-supplement-Sup_DataSet_5.xlsx-GO_ASD-Unnamed_200
Caption: top of the list by performing an incremental enrichment analysis (Methods, see Supplementary Data 4–**5**)  Supplementary Data 5 Gene ontologies of brain disorder risk genes based on cMAGMA
Genes (18): BHLHE40, CXADR, DIXDC1, DZIP1, FRMPD2, GPS1, LSM4, MAPK7, MRPL47, NT5DC2, PLK4, PROX1, RAB17, RAB31, SH3GL3, TEX14, TRIAP1, TRPC4

Column: NIHMS1554664-supplement-Sup_DataSet_5.xlsx-GO_ASD-Unnamed_201
Caption: top of the list by performing an incremental enrichment analysis (Methods, see Supplementary Data 4–**5**)  Supplementary Data 5 Gene ontologies of brain disorder risk genes based on cMAGMA
Genes (18): ARID1A, B4GALNT1, CFHR5, CPAP, EXOSC2, FMN2, GOT2, INPP5D, KRT8, MTCL1, NCAPH, OTUD3, PFDN2, PFKL, PLK1, PLRG1, SWAP70, TRA2B

Column: NIHMS1554664-supplement-Sup_DataSet_5.xlsx-GO_ASD-Unnamed_202
Caption: top of the list by performing an incremental enrichment analysis (Methods, see Supplementary Data 4–**5**)  Supplementary Data 5 Gene ontologies of brain disorder risk genes based on cMAGMA
Genes (18): ABL2, AKT1, BCL2, DST, DUSP18, GRK4, HNF1A, IDO1, NSG1, NUMB, OTUD7A, PKD2, PTPN9, SMAGP, TDRD9, TENT4B, TSGA10, YME1L1

Column: NIHMS1554664-supplement-Sup_DataSet_5.xlsx-GO_ASD-Unnamed_203
Caption: top of the list by performing an incremental enrichment analysis (Methods, see Supplementary Data 4–**5**)  Supplementary Data 5 Gene ontologies of brain disorder risk genes based on cMAGMA
Genes (18): CAT, CDH2, DUS2, FPGS, HEY2, KIT, LDHA, MGAT1, MYCBPAP, NANP, NLRP12, NRSN2, PRUNE1, RRM2, SATB2, TRIM36, USP38, VAMP5

Column: NIHMS1554664-supplement-Sup_DataSet_5.xlsx-GO_ASD-Unnamed_204
Caption: top of the list by performing an incremental enrichment analysis (Methods, see Supplementary Data 4–**5**)  Supplementary Data 5 Gene ontologies of brain disorder risk genes based on cMAGMA
Genes (18): ARGLU1, BRIP1, CLDN20, FANCC, GAD2, GJA1, MFF, MIDN, MRPL50, OAZ3, PCSK2, PDS5A, PFKFB3, PTEN, RPL27, S100A8, UBE2B, USP50

Column: NIHMS1554664-supplement-Sup_DataSet_5.xlsx-GO_ASD-Unnamed_205
Caption: top of the list by performing an incremental enrichment analysis (Methods, see Supplementary Data 4–**5**)  Supplementary Data 5 Gene ontologies of brain disorder risk genes based on cMAGMA
Genes (18): ABCG8, ANXA1, CD300A, DMAC1, GPSM2, HAX1, ITGAM, JAKMIP1, KLC1, KLF11, LIN28A, NPM2, PLEKHG5, PPM1D, SMC2, TGFB3, USP47, WDR33

Column: NIHMS1554664-supplement-Sup_DataSet_5.xlsx-GO_ASD-Unnamed_206
Caption: top of the list by performing an incremental enrichment analysis (Methods, see Supplementary Data 4–**5**)  Supplementary Data 5 Gene ontologies of brain disorder risk genes based on cMAGMA
Genes (18): ARF1, ARL6IP5, BCL2L11, CEMIP2, FLRT1, GNA13, HEXIM2, M1AP, MTBP, MTCH1, ODF2, PRKAA1, PTEN, SEPTIN7, SYNPO, TLR4, UBB, YWHAG

Column: NIHMS1554664-supplement-Sup_DataSet_5.xlsx-GO_ASD-Unnamed_207
Caption: top of the list by performing an incremental enrichment analysis (Methods, see Supplementary Data 4–**5**)  Supplementary Data 5 Gene ontologies of brain disorder risk genes based on cMAGMA
Genes (18): ATG3, CALB2, CANX, CETN3, CLTA, CYCS, DMGDH, GABBR2, HOXB8, ID4, MRPL15, NFRKB, NPR2, P2RX4, PKIG, SLC2A8, SLIT2, TCAF2

Column: NIHMS1554664-supplement-Sup_DataSet_5.xlsx-GO_ASD-Unnamed_208
Caption: top of the list by performing an incremental enrichment analysis (Methods, see Supplementary Data 4–**5**)  Supplementary Data 5 Gene ontologies of brain disorder risk genes based on cMAGMA
Genes (18): AKAP9, AMPD3, ARL6IP1, CTSV, DMRT1, EPHA5, GPNMB, HINFP, HOXB5, NEIL2, PPP1CA, RGS14, RSPH1, RUBCN, SMAD1, SQOR, THEMIS, ZWINT

Column: NIHMS1554664-supplement-Sup_DataSet_5.xlsx-GO_ASD-Unnamed_209
Caption: top of the list by performing an incremental enrichment analysis (Methods, see Supplementary Data 4–**5**)  Supplementary Data 5 Gene ontologies of brain disorder risk genes based on cMAGMA
Genes (18): BZW2, CCSAP, CFAP157, CFL1, CIT, CTIF, DMRT1, GNAZ, GPS1, HOXB3, HSPA4, NDUFAF1, SLFN11, SNCA, SSH3, STXBP5L, TUBB2B, USP32

Column: NIHMS1554664-supplement-Sup_DataSet_5.xlsx-GO_ASD-Unnamed_210
Caption: top of the list by performing an incremental enrichment analysis (Methods, see Supplementary Data 4–**5**)  Supplementary Data 5 Gene ontologies of brain disorder risk genes based on cMAGMA
Genes (18): ADORA2A, DAG1, DBNL, GIPC1, HADHB, HOXB1, KLHL10, LDHA, PDP2, PLK2, PLK3, PYDC1, RPS9, SKA1, SNCA, SPAG8, TADA3, TAF8

Column: NIHMS1554664-supplement-Sup_DataSet_5.xlsx-GO_ASD-Unnamed_211
Caption: top of the list by performing an incremental enrichment analysis (Methods, see Supplementary Data 4–**5**)  Supplementary Data 5 Gene ontologies of brain disorder risk genes based on cMAGMA
Genes (18): ASXL1, BCL2, CAMK2D, CDK2, CIB2, CTDSP2, ERN2, FMN2, HEG1, KASH5, KNL1, LRPPRC, MTHFD1L, PIK3R1, PPP1R3B, RNF112, TLR2, YWHAG

Column: NIHMS1554664-supplement-Sup_DataSet_5.xlsx-GO_ASD-Unnamed_212
Caption: top of the list by performing an incremental enrichment analysis (Methods, see Supplementary Data 4–**5**)  Supplementary Data 5 Gene ontologies of brain disorder risk genes based on cMAGMA
Genes (18): ABI1, BCL2L10, CCDC42, CCNE2, CRHBP, FABP4, GORAB, IQGAP2, JUP, KCNC1, NDUFA9, PHOSPHO1, PTEN, RPS15A, RPS21, SAXO1, SDCBP, TUBA1B

Column: NIHMS1554664-supplement-Sup_DataSet_5.xlsx-GO_ASD-Unnamed_213
Caption: top of the list by performing an incremental enrichment analysis (Methods, see Supplementary Data 4–**5**)  Supplementary Data 5 Gene ontologies of brain disorder risk genes based on cMAGMA
Genes (18): BRDT, CHRNA10, CKS2, CNTNAP2, FBH1, KIAA1217, KIF5A, LRRTM2, MEIOB, NIBAN2, PKIA, PPM1E, RASA1, RPS7, SFN, SLC25A47, USP19, YAP1

Column: NIHMS1554664-supplement-Sup_DataSet_5.xlsx-GO_ASD-Unnamed_214
Caption: top of the list by performing an incremental enrichment analysis (Methods, see Supplementary Data 4–**5**)  Supplementary Data 5 Gene ontologies of brain disorder risk genes based on cMAGMA
Genes (18): ACTR1A, APAF1, BCL2L10, CRLF3, CTDSP2, CYP11A1, DAB2IP, DSG4, NCOA3, PAM, PLPP3, PRNP, PUM1, SOCS5, SYT5, TADA2B, TNFRSF21, WHAMM

Column: NIHMS1554664-supplement-Sup_DataSet_5.xlsx-GO_ASD-Unnamed_215
Caption: top of the list by performing an incremental enrichment analysis (Methods, see Supplementary Data 4–**5**)  Supplementary Data 5 Gene ontologies of brain disorder risk genes based on cMAGMA
Genes (18): ABCG5, AGO4, APOE, ARHGAP18, CCN3, CRH, DES, MAL, MNS1, PARD6B, PTEN, PTPN2, RCE1, RDH10, TIAM1, TYMS, UQCRC2, WNT4

Column: NIHMS1554664-supplement-Sup_DataSet_5.xlsx-GO_ASD-Unnamed_216
Caption: top of the list by performing an incremental enrichment analysis (Methods, see Supplementary Data 4–**5**)  Supplementary Data 5 Gene ontologies of brain disorder risk genes based on cMAGMA
Genes (18): CADM2, EPHA1, KIF1A, LIAS, LRSAM1, MYO1E, NDUFB10, PPP2R2D, PSMD1, RPL38, RPS7, SLC3A1, STAMBP, SYCP3, TCIM, TDRD5, TUT4, UBAP2

Column: NIHMS1554664-supplement-Sup_DataSet_5.xlsx-GO_ASD-Unnamed_217
Caption: top of the list by performing an incremental enrichment analysis (Methods, see Supplementary Data 4–**5**)  Supplementary Data 5 Gene ontologies of brain disorder risk genes based on cMAGMA
Genes (18): ABCA8, ACVR2A, CTDNEP1, DHX34, EPO, EREG, GJC3, INHBB, MCPH1, MX1, NOTCH1, POLE, QARS1, RBP4, RPL4, TARBP2, TLN1, TOMM20

Column: NIHMS1554664-supplement-Sup_DataSet_5.xlsx-GO_ASD-Unnamed_218
Caption: top of the list by performing an incremental enrichment analysis (Methods, see Supplementary Data 4–**5**)  Supplementary Data 5 Gene ontologies of brain disorder risk genes based on cMAGMA
Genes (18): AFG3L2, BARD1, BBS1, C9orf72, DHH, DPYSL5, DRD2, GJD4, IL1B, LRRC15, MAP1S, NPPC, NT5DC1, PIDD1, RBBP6, SDCBP, SYNCRIP, TRAF6

Column: NIHMS1554664-supplement-Sup_DataSet_5.xlsx-GO_ASD-Unnamed_219
Caption: top of the list by performing an incremental enrichment analysis (Methods, see Supplementary Data 4–**5**)  Supplementary Data 5 Gene ontologies of brain disorder risk genes based on cMAGMA
Genes (18): ADRA2A, BECN1, BRCA2, DYNC1I1, GSN, HOXA7, KCNA2, NT5E, PPP3CA, PSMD2, PTPN11, PYGO2, RCC1, RPL15, TIMM29, TRIB1, TRIM29, TRPM4

Column: NIHMS1554664-supplement-Sup_DataSet_5.xlsx-GO_ASD-Unnamed_220
Caption: top of the list by performing an incremental enrichment analysis (Methods, see Supplementary Data 4–**5**)  Supplementary Data 5 Gene ontologies of brain disorder risk genes based on cMAGMA
Genes (18): ANK3, DIAPH3, HRAS, IHH, LCK, LSM10, MPC2, MTTP, NECTIN3, OLFM1, PIN1, PODN, PRR5L, RDX, SLC39A12, SMAD2, STARD9, TWIST1

Column: NIHMS1554664-supplement-Sup_DataSet_5.xlsx-GO_ASD-Unnamed_221
Caption: top of the list by performing an incremental enrichment analysis (Methods, see Supplementary Data 4–**5**)  Supplementary Data 5 Gene ontologies of brain disorder risk genes based on cMAGMA
Genes (18): ACP7, ATXN10, DRD3, EIF3F, GNAI1, GRB2, HOXC11, ICA1L, PAN2, PPOX, RPS3, SH3BP5L, SRP72, SSTR1, SYT16, THBS1, TPPP3, UBE2E2

Column: NIHMS1554664-supplement-Sup_DataSet_5.xlsx-GO_ASD-Unnamed_222
Caption: top of the list by performing an incremental enrichment analysis (Methods, see Supplementary Data 4–**5**)  Supplementary Data 5 Gene ontologies of brain disorder risk genes based on cMAGMA
Genes (17): ASS1, BAG3, CHEK1, DHX9, FTCD, INO80, KCNH5, PARD6G, PDZK1, PLCB1, PP2D1, PPM1E, RUVBL1, SDHC, SPDYA, STIL, TSSK4

Column: NIHMS1554664-supplement-Sup_DataSet_5.xlsx-GO_ASD-Unnamed_223
Caption: top of the list by performing an incremental enrichment analysis (Methods, see Supplementary Data 4–**5**)  Supplementary Data 5 Gene ontologies of brain disorder risk genes based on cMAGMA
Genes (18): BANK1, BBS4, CDC42EP2, CFAP157, CNOT10, FNBP1L, HIP1R, HMGB2, JDP2, KNSTRN, MRPL24, MYADM, PTP4A2, PTPN2, RC3H1, RTP1, SDC4, SHMT1

Column: NIHMS1554664-supplement-Sup_DataSet_5.xlsx-GO_ASD-Unnamed_224
Caption: top of the list by performing an incremental enrichment analysis (Methods, see Supplementary Data 4–**5**)  Supplementary Data 5 Gene ontologies of brain disorder risk genes based on cMAGMA
Genes (17): ABHD2, ADAD1, ADGRB1, ALDH1L2, ARPP19, BRSK1, GFAP, GPR132, PGP, PLA2R1, PLCG1, RAB1A, RAD23A, SFN, TAOK2, TCF12, TOR1AIP1

Column: NIHMS1554664-supplement-Sup_DataSet_5.xlsx-GO_ASD-Unnamed_225
Caption: top of the list by performing an incremental enrichment analysis (Methods, see Supplementary Data 4–**5**)  Supplementary Data 5 Gene ontologies of brain disorder risk genes based on cMAGMA
Genes (18): ANAPC13, CHEK2, CHMP6, CLDN7, EMILIN1, GTF2A2, MRPL9, PID1, PPT1, PTP4A3, RNASEH2B, SEPTIN12, SNAI1, SPINK1, SYNE3, TAOK1, TWF1, YOD1

Column: NIHMS1554664-supplement-Sup_DataSet_5.xlsx-GO_ASD-Unnamed_226
Caption: top of the list by performing an incremental enrichment analysis (Methods, see Supplementary Data 4–**5**)  Supplementary Data 5 Gene ontologies of brain disorder risk genes based on cMAGMA
Genes (18): ANGPT1, ANXA2, ANXA7, BCL2A1, CDK5R1, DPEP3, DUSP8, E2F8, FER, GDF9, IQGAP3, KCNC3, KCNH1, LRRTM4, NUDT15, RACGAP1, SHMT2, SOX4

Column: NIHMS1554664-supplement-Sup_DataSet_5.xlsx-GO_ASD-Unnamed_227
Caption: top of the list by performing an incremental enrichment analysis (Methods, see Supplementary Data 4–**5**)  Supplementary Data 5 Gene ontologies of brain disorder risk genes based on cMAGMA
Genes (18): ATIC, DEFB1, EPS8, GBA1, GJC1, HMG20A, IGF2BP3, KIF26B, KIF3A, NT5C1B, PIMREG, PSEN2, RABGEF1, RPS27L, RUNX2, TAF4B, TIMM22, USP18

Column: NIHMS1554664-supplement-Sup_DataSet_5.xlsx-GO_ASD-Unnamed_228
Caption: top of the list by performing an incremental enrichment analysis (Methods, see Supplementary Data 4–**5**)  Supplementary Data 5 Gene ontologies of brain disorder risk genes based on cMAGMA
Genes (18): BICD1, CCNT1, CDK10, DEFB114, DPH3, FASTKD4, IDH1, LBR, MAP1B, MIEF2, PPP1CC, PRKN, S100A9, SLC8A1, TPM1, WASHC5, WNT1, ZMYND15

Column: NIHMS1554664-supplement-Sup_DataSet_5.xlsx-GO_ASD-Unnamed_229
Caption: top of the list by performing an incremental enrichment analysis (Methods, see Supplementary Data 4–**5**)  Supplementary Data 5 Gene ontologies of brain disorder risk genes based on cMAGMA
Genes (18): BMP4, CEP131, CLASP2, CPAP, DUSP28, IGSF5, KATNB1, KDM1B, MIS18BP1, MRPS5, MTHFS, MUC1, OLA1, PROM2, PSMD13, RARA, RPLP2, TAF7
